Gene lists read by software from the paper's tables and supplementary files (Rummagene). Names were converted to human gene symbols, whatever the organism studied; row order is not kept.

Genes (14): BMPR2 CTNNA3 DES DSC2 DSG2 DSP JUP KCNH2 LMNA MED12 PKP2 SOS1 TGFB3 TMEM43
Column: 41598_2018_22334_MOESM1_ESM.xlsx-S2_Table-S2_Table_Primers_for_Sanger_sequencing_and_NGS_confirmation
Caption: blood (3 AOH, 5 gain, and 471 loss) (Table 2 and Supporting Information Table **S1**)  Supplementary Tables

Paper: PMC5847517
